Paper: PMC3893288
Gene lists read by software from the paper's tables and supplementary files (Rummagene). Names were converted to human gene symbols, whatever the organism studied; row order is not kept.

Column: pone.0086310.pdf-1-Target
Genes (6): CCND1, CCNA1, CCNE1, CDK6, CDK2, CCND3
